Paper: PMC7050145
Gene lists read by software from the paper's tables and supplementary files (Rummagene). Names were converted to human gene symbols, whatever the organism studied; row order is not kept.

Column: 12915_2020_Article_741.nxml--Core_subunits
Caption: assembly modules [56–58]. Orthologs of 9 of these 20 factors were identified here (Table **3**)  Factors involved in the assembly of ETC Complexes I–VHsaATPAF1ATPAF2ATP23TMEM70
Genes (17): MT-ND1, MT-ND2, MT-ND3, MT-ND4, MT-ND4L, MT-ND5, MT-ND6, NDUFA12, NDUFS1, NDUFS2, NDUFS3, NDUFS4, NDUFS6, NDUFS7, NDUFS8, NDUFV1, NDUFV2

Column: 12915_2020_Article_741.nxml--Metazoan-specific_subunits
Caption: assembly modules [56–58]. Orthologs of 9 of these 20 factors were identified here (Table **3**)  Factors involved in the assembly of ETC Complexes I–VHsaATPAF1ATPAF2ATP23TMEM70
Genes (15): NDUFA1, NDUFA11, NDUFA13, NDUFA2, NDUFA5, NDUFA6, NDUFA8, NDUFA9, NDUFAB1, NDUFB10, NDUFB11, NDUFB3, NDUFB7, NDUFB9, NDUFS5

Column: 12915_2020_Article_741.nxml--Unnamed_3
Caption: assembly modules [56–58]. Orthologs of 9 of these 20 factors were identified here (Table **3**)  Factors involved in the assembly of ETC Complexes I–VHsaATPAF1ATPAF2ATP23TMEM70
Genes (13): NDUFA1, NDUFA11, NDUFA13, NDUFA2, NDUFA5, NDUFA6, NDUFA8, NDUFA9, NDUFAB1, NDUFB10, NDUFB11, NDUFB9, NDUFS5

Column: 12915_2020_Article_741.nxml--Unnamed_4
Caption: assembly modules [56–58]. Orthologs of 9 of these 20 factors were identified here (Table **3**)  Factors involved in the assembly of ETC Complexes I–VHsaATPAF1ATPAF2ATP23TMEM70
Genes (13): COX5A, COX5B, COX6A1, COX6B1, COX6C, COX7A1, COX7B, COX7C, COX8A, COXFA4, MT-CO1, MT-CO2, MT-CO3

Column: 12915_2020_Article_741.nxml--Unnamed_5
Caption: assembly modules [56–58]. Orthologs of 9 of these 20 factors were identified here (Table **3**)  Factors involved in the assembly of ETC Complexes I–VHsaATPAF1ATPAF2ATP23TMEM70
Genes (6): NDUFA10, NDUFA7, NDUFB2, NDUFB4, NDUFB8, NDUFC2

Column: 12915_2020_Article_741.nxml--Complex_II
Caption: assembly modules [56–58]. Orthologs of 9 of these 20 factors were identified here (Table **3**)  Factors involved in the assembly of ETC Complexes I–VHsaATPAF1ATPAF2ATP23TMEM70
Genes (9): AIFM1, DMAC1, NDUFAF1, NDUFAF2, NDUFAF3, NDUFAF5, NDUFAF6, NDUFAF7, NUBPL

Column: 12915_2020_Article_741.nxml--Complex_IV
Caption: assembly modules [56–58]. Orthologs of 9 of these 20 factors were identified here (Table **3**)  Factors involved in the assembly of ETC Complexes I–VHsaATPAF1ATPAF2ATP23TMEM70
Genes (10): CYC1, MT-CYB, UQCR10, UQCR11, UQCRB, UQCRC1, UQCRC2, UQCRFS1, UQCRH, UQCRQ

Column: 12915_2020_Article_741.nxml--Unnamed_6
Caption: assembly modules [56–58]. Orthologs of 9 of these 20 factors were identified here (Table **3**)  Factors involved in the assembly of ETC Complexes I–VHsaATPAF1ATPAF2ATP23TMEM70
Genes (23): CHCHD7, CMC1, CMC2, COA1, COA3, COA4, COA5, COA6, COA7, COX10, COX11, COX14, COX15, COX16, COX17, COX18, COX19, COX20, FASTKD2, PET100, PET117, SURF1, TACO1

Column: 12915_2020_Article_741.nxml--Complex_I
Caption: assembly modules [56–58]. Orthologs of 9 of these 20 factors were identified here (Table **3**)  Factors involved in the assembly of ETC Complexes I–VHsaATPAF1ATPAF2ATP23TMEM70
Genes (19): ACAD9, AIFM1, COA1, DMAC1, DMAC2, ECSIT, FOXRED1, NDUFAF2, NDUFAF3, NDUFAF4, NDUFAF5, NDUFAF6, NDUFAF7, NDUFAF8, NUBPL, TIMMDC1, TMEM126B, TMEM186, TMEM70

Column: 12915_2020_Article_741.nxml--Complex_V
Caption: assembly modules [56–58]. Orthologs of 9 of these 20 factors were identified here (Table **3**)  Factors involved in the assembly of ETC Complexes I–VHsaATPAF1ATPAF2ATP23TMEM70
Genes (6): BCS1L, LYRM7, TTC19, UQCC1, UQCC2, UQCC3

Column: 12915_2020_741_MOESM1_ESM.xlsx-D_TRANSLATION_RIBOSOME-Unnamed_4
Caption: 66 mtDNA-encoded proteins previously reported [30] predict a mitoproteome of 930 proteins (Additional file **1**)  Additional file 1:Table S1. Annotated categories of predicted A. godoyi mitochondrial proteins. Excel file listing candidate mitochondrial proteins from A. godoyi and relevant information about them, including both amino acid and coding sequences. The Key tab defines various aspects of the presentation (calculation of probability of mitochondrial targeting, color coding, etc.). Functional categories as defined in Fig. 1 are organized in subsequent tabs (A) through (J), with relevant statistical data compiled in the final (Statistics) tab. (XLSX 808 kb)
Genes (61): AURKAIP1, CHCHD1, MRPL1, MRPL10, MRPL11, MRPL12, MRPL13, MRPL14, MRPL15, MRPL16, MRPL17, MRPL18, MRPL19, MRPL2, MRPL20, MRPL21, MRPL22, MRPL23, MRPL24, MRPL27, MRPL28, MRPL3, MRPL30, MRPL32, MRPL33, MRPL34, MRPL35, MRPL36, MRPL38, MRPL4, MRPL40, MRPL41, MRPL43, MRPL45, MRPL46, MRPL49, MRPL52, MRPL53, MRPL54, MRPL55, MRPL9, MRPS10, MRPS11, MRPS12, MRPS14, MRPS15, MRPS16, MRPS17, MRPS18C, MRPS2, MRPS21, MRPS23, MRPS25, MRPS26, MRPS33, MRPS34, MRPS35, MRPS5, MRPS6, MRPS7, MRPS9
